Source: Rummagene, which extracts columns of genes from supplementary tables. Genes are given as human symbols even where the study used another organism, and not in the table's order.

Genes (6): CD1A CD2 CD6 CD4 SLC25A5 ANKRD11
Column: peerj-14-21944-s004.pdf-0-Unnamed_2

Paper: PMC13788811
